Paper: PMC8474009
Gene lists read by software from the paper's tables and supplementary files (Rummagene). Names were converted to human gene symbols, whatever the organism studied; row order is not kept.

Column: MSB-17-e10156.nxml--HUGO_approved_symbol
Caption: Assay development, configuration, and quality assessment, as well as workflow development (Figs EV**1**)  List of all the proteins in the final SigPath assay panelRBM39RBM7RELARETRICTORRIPK1ROS1RPS27RPS6RPS6KA1RPS6KA2RPS6KA3RPS6KB1RREB1SHBSHC1SMAPSMARCA4SMC4SOCS3SOS1SPRY1SPRY2SPRY4SRCSTAT3STAT5ASTK3STK39STK4STMN1SUFUSYKSYNPO2TAZTP53TP53BP1TPX2TSC2TTC39BUBE2J1ULK1VAV1VEPH1VIMXIAPYAP1YTHDC1ZAP70ZNF638
Genes (47): AXL, AKT3, AURKB, ARAF, ACIN1, ERBB4, ERBB2, EPS8, EGFR, DOT1L, ERH, EZH2, ABI1, AKT1, BCL2, AKT2, APLP2, CDK1, EIF2AK4, BTK, AURKA, CPSF6, BUB1, EML4, CIC, EIF4EBP1, DDI2, EPAS1, CAMSAP2, BCL2L11, DYRK2, CTNNB1, EPHA2, DOCK5, ERBB3, AKT1S1, ALK, EIF2A, BRCA1, CRK, ABL1, CFAP97, ATM, ANLN, BRAF, DNAH5, CDC20

Column: MSB-17-e10156.nxml--HUGO_approved_symbol_1
Genes (48): HMGN1, FRS3, HECTD1, GTF2I, MAPK1, LYN, FGFR3, MAP3K14, HGS, JAK1, FGFR4, KMT2A, JUND, GRB2, KSR1, MAP3K7, FGFR2, MAP2K4, INSR, HNRNPA3, FOXO1, FRS2, LATS2, FGFR1, GSK3A, FOXO3, GLYR1, MAPK9, GSK3B, GAB1, LCK, MAPK14, KIF2C, HIF1A, MAP2K1, KIT, MAPK8, IRS1, FLT3, MAPK3, IRF3, LAG3, KIF4A, LATS1, JUN, IRS2, IGF1R, JAK2

Column: MSB-17-e10156.nxml--HUGO_approved_symbol_2
Genes (47): NFKB1, PDPK1, PALLD, MARCKS, PBRM1, PTPN11, MYCBP2, PTK2, MYC, PRKCQ, PRKACA, MARVELD2, PLCB3, PLCG2, RB1, MCL1, RAF1, PRKDC, MET, MPZL1, MOB1A, PRKAA1, PLK1, PRKD2, MTOR, NF2, NTRK2, MITF, RAB11B, PEA15, NUCKS1, PGAM1, MDM2, PLCG1, PAK1, NFKBIA, PRKCB, PRKCZ, MAPRE1, PIK3R1, PRKCA, PPP2R5B, PTEN, PHIP, NTRK1, MAST2, PRKCD

Column: MSB-17-e10156.nxml--HUGO_approved_symbol_3
Genes (48): TSC2, RPS27, UBE2J1, YAP1, VIM, RPS6KA2, TP53BP1, STK39, SHC1, RPS6, ROS1, STK4, RPS6KA1, SPRY4, STAT3, STMN1, SRC, SHB, RPS6KA3, VAV1, RREB1, TTC39B, SMC4, ZNF638, RET, SOS1, RBM7, SUFU, STAT5A, RBM39, XIAP, SPRY1, ZAP70, VEPH1, ULK1, TPX2, SOCS3, RPS6KB1, RELA, SMARCA4, SYNPO2, SPRY2, STK3, YTHDC1, RIPK1, SYK, RICTOR, TP53

Column: MSB-17-e10156-s001.xlsx-EV7-Unnamed_3
Caption: containing 66 of the 343 nominated phosphosites were not observed in our datasets (Datasets **EV1 and EV7**)  Dataset EV7  Click here for additional data file
Genes (43): EIF2AK2, FLT3, MOB1B, H3C1, MST1R, H2AX, CRKL, DUSP4, ESR1, MET, CBL, SMAD5, RELA, CHEK2, BCL2L11, EZH2, HAVCR2, FGFR2, PROM1, FRS2, ULK1, TP53, MTOR, MCL1, FGFR4, PXN, SMAD3, BCAR1, SAV1, PRKCA, ERBB4, JAK2, CHUK, DUSP6, SMAD2, ERBB3, WNK4, BRAF, SPRY3, REL, PDGFRA, CTNNB1, MITF

Column: MSB-17-e10156-s007.xlsx-Dataset_EV1-Unnamed_2
Caption: Assay development, configuration, and quality assessment, as well as workflow development (Figs **EV1**)  Dataset EV1  Click here for additional data file
Genes (226): LAG3, RAB11B, GAB1, SPRY4, INSR, CTR9, RPS6KA1, RBBP5, MCL1, YTHDC1, ERBB2, ANLN, DOCK5, FRS3, ATM, ANAPC1, AKT1S1, TSLIG2, FGFR2, RPS6KA2, PURB, LATS2, MYCBP2, GSK3A, RREB1, IRF3, PRKD2, EIF2AK4, PRKAA1, AURKB, STK11, MTOR, STMN1, IRS2, AKT2, PDGFRB, ABI1, ERRFI1, TPX2, CFAP97, RPS6, DDI2, RBM7, SHB, MAP2K4, PAK1, PDPK1, FOXO3, PALLD, SMARCA4, MAPK1, RELA, CPSF6, SOCS3, RET, BTK, MAPK9, YAP1, ERH, ABL1, AURKA, EIF2AK3, NFKB1, MITF, PLCB3, H2AX, SHC1, ADD1, RB1, AXL, EIF2S1, FGFR4, MAPK14, NUFIP2, NTRK1, PTPN11, MAP2K1, IRS1, DYRK2, SPRY1, JAK1, KIF2C, CAMSAP2, EPHA2, SYK, MET, NDRG1, PIK3R1, RPS6KA3, SPRY2, PLCG2, PREX1, UBE2J1, CTNNB1, IKBKB, BRAF, MPZL1, BCL2L11, ARAF, HNRNPR, JUN, BRCA1, FLT3, PTK2, TSC2, CDK1, TCOF1, MAP3K14, EZH2, USP7, PHIP, NUCKS1, TP53BP1, RAF1, HDGF, BUB1, GLYR1, KSR1, PDGFRA, CRK, MARCKS, RHOA, EIF2AK2, MKI67, ATRX, PRKCA, JAK2, PRP4K, HIF1A, MYC, MAST2, LCK, DOT1L, KIT, EIF2A, TTC39B, AKT3, KIF4A, DNAH5, HECTD1, LATS1, EIF4EBP1, SMC4, HMGN1, STK4, RICTOR, VEPH1, ZNF638, AKT1, LYN, ERBB4, CDH1, GRB2, MAPK3, STAT5A, MDM2, KMT2A, HNRNPA3, STK3, GSK3B, FRS2, ZAP70, STK39, ALK, BCL2, SOS1, IGF1R, CTNNA1, ACIN1, XIAP, JUND, SRC, GTF2I, MARVELD2, SF3B2, VAV1, PRKCB, CHEK1, SYNPO2, APLP2, BAD, ROS1, NF2, PGAM1, PLCG1, PRKCQ, RBM39, VIM, CDC20, PRKCD, RIPK1, EIF2AK1, TNFAIP3, FOXO1, RPS6KB1, ULK1, RPS27, MAPK8, PTEN, PBRM1, HCK, KRAS, WWTR1, ERBB3, EML4, SUFU, PLK1, STAT3, EPAS1, PPP2R5B, CIC, MAP3K7, FGFR3, MAPRE1, PEA15, CBL, TP53, HGS, EPS8, HSPB1, FGFR1, NFKBIA, PRKCZ, STAT1, PRKDC, EGFR
